Paper: PMC11541047
Source: Rummagene, which extracts columns of genes from supplementary tables. Genes are given as human symbols even where the study used another organism, and not in the table's order.

Column: fendo-15-1436580.nxml-Table_2-Degree_of_expression
Genes (14): TAS2R1, TAS2R13, TAS2R14, TAS2R19, TAS2R20, TAS2R3, TAS2R30, TAS2R39, TAS2R41, TAS2R42, TAS2R43, TAS2R46, TAS2R5, TAS2R50

Column: fendo-15-1436580.nxml-Table_2-Cheek
Genes (12): TAS2R10, TAS2R13, TAS2R14, TAS2R20, TAS2R30, TAS2R31, TAS2R38, TAS2R39, TAS2R4, TAS2R42, TAS2R43, TAS2R46

Column: fendo-15-1436580.nxml-Table_2-Jejunum
Genes (10): TAS2R13, TAS2R14, TAS2R20, TAS2R3, TAS2R31, TAS2R39, TAS2R4, TAS2R42, TAS2R46, TAS2R5

Column: fendo-15-1436580.nxml-Table_2-Ascending_Colon; DataSheet1.docx-1-; DataSheet1.docx-2-
Genes (11): TAS2R13, TAS2R14, TAS2R20, TAS2R3, TAS2R31, TAS2R38, TAS2R39, TAS2R4, TAS2R42, TAS2R46, TAS2R5

Column: fendo-15-1436580.nxml-Table_2-Descending_Colon
Genes (8): TAS2R13, TAS2R14, TAS2R19, TAS2R20, TAS2R3, TAS2R38, TAS2R4, TAS2R5

Column: fendo-15-1436580.nxml-Table_2-Legend
Genes (9): TAS2R1, TAS2R10, TAS2R31, TAS2R38, TAS2R39, TAS2R42, TAS2R43, TAS2R46, TAS2R50
